Source: Rummagene, which extracts columns of genes from supplementary tables. Genes are given as human symbols even where the study used another organism, and not in the table's order.

Genes (76): ABL1 ABL2 AKT1 AURKA BLK BTK CDK1 CDK16 CDK2 CDK4 CDK5 CDKL5 CSK CSNK1A1 CSNK2A1 EGFR EPHA2 EPHA3 EPHA4 EPHA5 EPHB1 EPHB2 EPHB3 EPHB4 EPHB6 ERBB2 FER FGFR1 FGFR3 FGR FLT3 FRK FYN GSK3A GSK3B HCK HIPK2 IGF1R INSR ITK JAK1 JAK2 JAK3 KIT LCK LYN MAP3K5 MAPK1 MAPK14 MAPK3 MELK MET MST1R PAK1 PDGFRB PRKCA PRKCB PRKCD PRKCG PRKCQ PRKDC PTK2 PTK2B ROCK1 ROCK2 RPS6KA3 SRC SYK TEC TNK2 TTK TXK TYK2 WEE1 YES1 ZAP70
Column: 41467_2022_28682_MOESM6_ESM.xlsx-Fig_1b-Kinase; 41467_2022_28682_MOESM6_ESM.xlsx-Suppl_Fig_1-Supplementary_Fig_1a

Genes (151): ABL1 ABL2 AKT1 AKT2 AKT3 ARAF ATM ATR BCKDK BCR BRAF BRSK1 BRSK2 BUB1 CAMK1D CAMK2D CAMK2G CAMK4 CDC42BPB CDC42BPG CDK1 CDK16 CDK2 CDK3 CDK5 CDK6 CDK7 CHEK1 CHEK2 CIT CLK1 CLK2 CLK3 CLK4 CSNK1D CSNK1E CSNK1G2 DAPK1 DYRK1A DYRK1B EEF2K EGFR EIF2AK2 ERBB2 FGR FYN GRK2 GRK3 GRK5 GRK6 GSK3A GSK3B GTF2F1 IKBKB ILK ITK KIT LATS1 LCK LIMK1 LIMK2 LMTK2 LYN MAP2K2 MAP2K4 MAP2K6 MAP2K7 MAP3K2 MAP3K5 MAP3K7 MAP3K8 MAP4K5 MAPK1 MAPK14 MAPK3 MAPK6 MARK1 MARK2 MARK3 MELK MET MINK1 MKNK1 MKNK2 MTOR NEK1 NEK3 NEK4 NME1 PAK1 PAK2 PAK4 PAK6 PBK PDPK1 PKMYT1 PKN1 PLK1 PRKAA1 PRKACA PRKACB PRKCA PRKCB PRKCD PRKCH PRKCI PRKCQ PRKD1 PRKD2 PRKD3 PRKDC PRKG2 RAF1 RIPK3 ROCK1 ROCK2 RPS6KA1 RPS6KA3 RPS6KB1 RPS6KB2 SLK SMG1 SRC SRPK1 STK10 STK11 STK24 STK25 STK26 STK3 STK38 STK38L STK39 STK4 SYK TAF1 TEC TLK1 TLK2 TNIK TNK2 TP53RK TRPM7 TTBK2 TTK ULK1 VRK3 WEE1 WNK1 YES1 ZAP70
Column: 41467_2022_28682_MOESM6_ESM.xlsx-Fig_1c-Kinase; 41467_2022_28682_MOESM6_ESM.xlsx-Suppl_Fig_3-Kinase

Genes (28): ABL1 ABL2 BLK BTK CSK EPHA3 EPHA4 EPHA5 FER FES FGR FLT3 FYN HCK ITK JAK1 JAK3 LCK LYN MAPK1 MAPK14 PRKCG PRKDC PTK2B SRC SYK YES1 ZAP70
Column: 41467_2022_28682_MOESM6_ESM.xlsx-Fig_1e-Kinase

Genes (59): ABL1 ABL2 AURKA BLK BTK CDK1 CDK2 CDK5 CDKL5 CILK1 CSK EGFR EPHA1 EPHA2 EPHA3 EPHA4 EPHA5 EPHB3 EPHB4 ERBB2 FER FGFR1 FGR FRK FYN GSK3A GSK3B HCK HIPK1 HIPK2 IGF1R INSR ITK JAK1 JAK2 JAK3 KIT LCK LYN MAPK10 MAPK14 MAPK3 MERTK MET PRKCA PRKCB PRKCD PRKCQ PRKDC PTK2 PTK2B SRC SYK TEC TNK2 TYK2 WEE1 YES1 ZAP70
Column: 41467_2022_28682_MOESM6_ESM.xlsx-Fig_6-Fig_6b

Genes (986): A2M A3GALT2 AAAS AAMP ABCA1 ABCA13 ABCA2 ABCA8 ABCB11 ABCB8 ABCC4 ABCC6 ABCG8 ABL1 ABTB3 ACACB ACADS ACAP3 ACBD4 ACCSL ACER2 ACTA1 ACTG2 ACTN4 ACTR1A ACY3 ADAM22 ADAMTS12 ADAMTS14 ADAMTS19 ADAR ADCY5 ADCY8 ADD2 ADGRA3 ADH1B ADRA1D AFF4 AFTPH AGAP2 AGXT2 AHCYL2 AHNAK AIRE AJUBA AKNAD1 ALK ALPK2 AMH AMIGO2 ANK1 ANKMY2 ANKRD55 ANKS1B ANKS6 ANLN ANO9 AP2A2 APEH ARFGAP2 ARFGEF1 ARHGAP23 ARHGAP30 ARHGEF1 ARHGEF11 ARHGEF17 ARHGEF19 ARHGEF9 ARID1A ARID1B ARID3A ASAP2 ASB16 ASB2 ASPM ASXL3 ATG2A ATP10A ATP11A ATP13A1 ATP2B2 ATP8A2 AXIN2 B3GNT9 BACE1 BAHCC1 BAIAP2L1 BAZ2B BCL11B BCL9L BHLHE40 BLTP3B BMP2 BRCA1 BSDC1 BSN BTBD1 BTN3A3 C10orf71 C16orf46 C20orf96 C2orf78 C2orf81 C6orf118 C6orf132 C8orf58 CACNA1B CACNA1H CACNB1 CACNB4 CADM4 CALCOCO1 CAMK1D CAMTA2 CAPN5 CAPN7 CAPRIN1 CARD10 CARD6 CASKIN1 CASZ1 CBX6 CBY2 CCDC102A CCDC158 CCDC185 CCDC30 CCDC80 CCDC81 CCDC87 CCKBR CCNP CCNT2 CCT6A CD101 CD163L1 CD34 CD58 CD68 CDAN1 CDC42BPG CDH20 CDH22 CDH23 CDH6 CDHR2 CDHR5 CDK11B CDKN2A CDX4 CELA1 CELA2A CELSR2 CEP164 CEP170 CEP57 CERS2 CES1 CFAP107 CFAP46 CFAP61 CFAP77 CFB CGN CHD5 CHD6 CHD7 CHD8 CHMP2B CHRNB2 CHST13 CHTF18 CIMIP2A CIMIP4 CIROZ CLASP2 CLCN3 CLEC10A CLK2 CLUH CNBP CNIH3 CNNM1 CNOT1 CNOT3 CNR1 CNTRL COG8 COL11A1 COL17A1 COL20A1 COL24A1 COL4A6 COL5A1 COL6A1 COL7A1 COL9A3 COPS3 COX7A2L COXFA4L3 CPLANE1 CPNE8 CPSF1 CPXM1 CRELD2 CRYBA4 CRYBG2 CSDE1 CSF1 CSMD3 CSRNP1 CTDSP2 CTTNBP2 CUBN CUL5 CWF19L2 CXCR1 CYB561A3 CYP19A1 CYP1B1 CYP4B1 DAB2IP DAGLB DCAF8 DCC DCHS1 DCK DDHD2 DDX20 DDX49 DDX55 DDX59 DENND3 DENND4B DENND5A DEPDC5 DGKB DGKI DHRSX DHX30 DHX34 DHX35 DHX58 DLK2 DMBT1 DMXL1 DNAAF10 DNAAF2 DNAAF3 DNAH10 DNAH11 DNAH12 DNAH2 DNAH7 DNAJC13 DNER DNTTIP1 DOC2A DOCK10 DOCK5 DOCK8 DPEP3 DPYSL4 DRICH1 DSPP DTD1 DYNC1H1 DYNLT4 E4F1 ECEL1 ECHDC1 ECPAS EDARADD EEA1 EFNA2 EFNA5 EFNB3 EGFR EHBP1L1 EIF2AK1 ELP1 EML1 EML5 ENGASE ENTPD5 EP300 EPB41L2 EPHA8 EPN1 EPS15L1 ERC1 ERICH6B ERMAP ERP44 ESRP1 ETNK1 ETNPPL EVC EVC2 EWSR1 EXT1 EXT2 EYA1 EYS EZH1 F2RL3 FABP6 FADS2 FADS3 FADS6 FAM111B FAM114A1 FAM53C FANCD2 FANCI FANCM FASN FAT3 FBLN1 FBN1 FBN3 FBRS FBXL13 FBXL14 FBXO10 FBXO21 FBXO41 FBXW7 FCGBP FCHSD2 FER1L5 FGD4 FHIP2B FHOD1 FIRRM FLG FLNC FLRT2 FLT4 FMO3 FMOD FNDC1 FNDC3B FNTA FOCAD FOLR3 FOXO3 FPR1 FRG1 FSD1 FSIP2 FSTL4 FYTTD1 FZD8 GAA GALP GARIN5B GCKR GCLC GCN1 GDF1 GGN GIMAP8 GIPC1 GLRA1 GPBP1 GPM6B GPR139 GPR158 GPR78 GRAMD1C GRHL3 GRID2IP GRIK3 GRIN2B GRIN2D GRIN3B GRM6 GTPBP4 GUCY1A1 GYPB H1-4 H1-8 H6PD HAS1 HCFC2 HCK HDAC4 HDAC7 HDHD2 HEBP2 HELZ2 HEPHL1 HES3 HHATL HIC2 HIF1A HIVEP1 HNRNPM HOXC4 HRNR HSF5 HTR6 HUWE1 HYAL2 ID4 IFT172 IFT70A IGSF11 IKZF1 IL11RA IL17RB IL22RA1 ILKAP INPP4B INPP5E INPP5J INTS1 IP6K2 IPO13 IPO8 IQCN IQGAP3 IRF8 IRS2 IRX5 ISG20L2 ITGB8 ITIH3 ITPR2 ITSN1 IVL JAG2 JAK1 JAK3 JPH1 KCNC1 KCND1 KCNE5 KCNG1 KCNH1 KCNH3 KCNJ9 KCNK4 KCNQ1 KDM4D KIAA0232 KIF17 KIF21B KIF26B KIF2B KIF6 KISS1R KIZ KLF1 KLF15 KLF4 KLHL29 KLK8 KMT2C KMT2D KPNA4 KRI1 KRT19 KRT7 KRT81 KRTAP1-3 KRTAP4-11 KRTAP5-5 KRTAP6-3 LAMA5 LAMP3 LAPTM5 LARP1 LAT2 LCLAT1 LCMT2 LCN10 LCT LEP LHX3 LILRA3 LINGO3 LIPF LMNTD2 LOXHD1 LPCAT4 LPP LRATD2 LRBA LRCOL1 LRFN2 LRP1 LRP1B LRRC3B LRRC8D LTBP3 LY96 LYST LZTR1 M1AP MAEA MALRD1 MAMDC4 MANBA MAP2 MAP3K10 MAP3K13 MAP3K9 MAP4K2 MAPK9 MASP1 MAST1 MATN2 MBNL3 MBTD1 MC5R MCC MCF2 MCF2L2 MCM2 MCTP2 ME3 MED1 MED13 MED14 MED15 MEPCE METTL16 MGAM MISP MLH1 MMP28 MPC1L MPHOSPH9 MRGPRF MRI1 MS4A12 MTCH2 MTCL1 MTCL2 MTG2 MTUS2 MUC12 MUC17 MUC19 MUC5B MUC6 MUSK MVP MYBBP1A MYBPC3 MYH14 MYH9 MYO10 MYO15A MYO18B MYO1E MYO5B MYO5C MYOG MYOM3 MYORG NAALADL2 NAGA NAP1L2 NCAM2 NCAN NCOA1 NCOR2 NECAB2 NEFH NEK7 NEU3 NFASC NFE2L1 NIM1K NINJ1 NINJ2 NISCH NKAPL NKX6-2 NLGN4X NLRC4 NLRC5 NLRP12 NLRX1 NME9 NNT NOC4L NOP16 NOS1 NOTCH1 NOTCH4 NPFFR1 NPHP4 NPTN NR2E3 NRCAM NRP1 NRXN2 NSD2 NT5C2 NTNG1 NUP160 NUP205 NWD2 OBSCN ODAD2 ODAM OGFR OLFM1 OOSP2 OR13C2 OR1N1 OR2G3 OR2T3 OR3A1 OR4K14 OR4K2 OR56B1 OSBP2 OTOG P2RX5 PAGE2 PALD1 PAPSS1 PAQR8 PAX1 PAX3 PCDH17 PCDH19 PCDH20 PCDH8 PCGF1 PCM1 PCNX2 PCNX4 PCSK5 PDE11A PDE6A PDE6B PDGFRB PDS5B PDZRN3 PELI1 PER3 PEX1 PEX11A PFKFB2 PFKFB4 PGK2 PGR PHF1 PHF6 PHGDH PHLPP1 PHRF1 PI4KA PIGS PIK3AP1 PIP5K1A PITPNM1 PKHD1 PKHD1L1 PKM PKN2 PLA2G12A PLA2G15 PLA2G2E PLA2G4D PLBD2 PLCB1 PLCB3 PLCG2 PLEC PLIN4 PLOD2 PLPPR3 PNMT PNPLA7 PODN POFUT2 POLD1 POLQ POLR2A POLR2B POM121 POP1 PPARD PPP1R13L PPP3CC PPP4R3B PPRC1 PRAG1 PRAME PRDM16 PRELID2 PRIM2 PRKCZ PROC PROX1 PRPF18 PRPS1L1 PRR15 PRR19 PRR27 PRRT3 PRSS50 PSIP1 PSMB2 PSMB8 PSMC3IP PTEN PTPN11 PTPRB PTPRD PTPRJ PTPRN PTPRU PXDNL PYHIN1 PYM1 QKI RAB11B RAB11FIP1 RAB22A RAB27B RAB31 RAB3C RAB3GAP1 RAC1 RAD21 RADIL RANBP10 RANBP2 RAPGEF1 RAPGEF3 RAPGEF4 RAPGEF6 RASA3 RASAL1 RASD2 RASGRP1 RBM10 RBM19 RBM4B RBPJL RCBTB2 RECQL4 REG3A REN REPS1 REXO1 RFX3 RGS12 RHOF RIMOC1 RIMS2 RIPPLY3 RIT2 RMND1 RNASE2 RNF175 RNF222 RNF40 ROPN1 RPP25L RPRD2 RPS13 RPS6KA4 RRP7A RTP5 RUSC2 RXRG RYR1 RYR2 SAA2-SAA4 SBNO1 SC5D SCARF2 SCN10A SCN2A SCN4A SCN5A SCNN1B SDK1 SEC14L1 SEC61A1 SECTM1 SELENOM SEMA4B SETBP1 SETD9 SETDB1 SH2B3 SH3GLB2 SHANK2 SHC4 SHD SHMT2 SHROOM2 SIK2 SIPA1L1 SIPA1L2 SIPA1L3 SIRPA SIRT1 SKOR1 SLAMF9 SLC12A6 SLC16A10 SLC22A8 SLC24A3 SLC25A16 SLC25A41 SLC2A10 SLC34A3 SLC38A3 SLC39A10 SLC43A1 SLC47A2 SLC4A3 SLC5A11 SLC5A7 SLC6A11 SLC6A2 SLC8A2 SLC8A3 SLC9A2 SLFN13 SLIT3 SLITRK2 SLITRK5 SLX4 SMAD3 SMC1B SMC6 SMG9 SMO SMYD3 SNAPC4 SNCAIP SND1 SNX24 SOD3 SOWAHC SPEG SPIC SPRYD3 SPTAN1 SRCAP SRGAP2B SRGAP3 SRP68 SRRM1 STAB1 STK11 STRBP STRN4 STUM SUPT7L SVOPL TACSTD2 TADA2B TARS2 TBC1D12 TBC1D7 TBC1D9B TBP TBX4 TCIRG1 TEC TECPR2 TEKT3 TENM4 TEP1 TET1 TET3 TEX10 TFR2 THEM4 TIAM1 TJP2 TLN1 TLN2 TLR9 TM4SF5 TMC8 TMEM11 TMEM117 TMEM132D TMEM14C TMEM163 TMEM67 TNF TNFAIP3 TNIK TNNI2 TNR TP53 TP53I13 TRAF7 TRAPPC8 TRNAU1AP TROAP TRPS1 TRPV4 TRRAP TSHZ1 TTC21A TTLL9 TTN TUBB3 TUBGCP6 TULP1 UBA7 UBASH3A UBXN11 UMODL1 UNC13A UNC5A UNK USP31 USP36 USP38 USP8 UTF1 VDR VPS41 VWA2 WARS2 WDFY4 WDR12 WDR37 WDR4 WIZ WNT16 WNT4 XIRP2 XYLT1 YTHDC2 YY1AP1 ZBTB33 ZBTB37 ZBTB47 ZC3H12D ZDHHC19 ZDHHC7 ZFPM1 ZKSCAN5 ZKSCAN7 ZMIZ2 ZMYM4 ZNF133 ZNF141 ZNF148 ZNF174 ZNF277 ZNF292 ZNF316 ZNF320 ZNF385D ZNF396 ZNF442 ZNF469 ZNF536 ZNF585A ZNF595 ZNF614 ZNF616 ZNF628 ZNF71 ZNF717 ZNF746 ZNF764 ZNF775 ZNF783 ZNF804B ZNF845 ZNRF4 ZPBP ZRANB3 ZSCAN31 ZSWIM8 ZZEF1
Column: 41467_2022_28682_MOESM4_ESM.xlsx-Supplementary_Data_1-Gene
Caption: 6a. INKA prediction of active tyrosine kinases highlighted SFKs activation (LCK, SRC, FYN, and YES**1**)  Supplementary Data 1

Paper: PMC8881579
